Source: Rummagene, which extracts columns of genes from supplementary tables. Genes are given as human symbols even where the study used another organism, and not in the table's order.

Genes (149): CYP17A1 GSTM3 POLD1 NAT2 NAT1 PLA2G2A PLD2 MMP3 MCC GSTT1 CYP1A1 BUB1B PPARG FLT3 ALOX5 SOS1 DCC OGG1 HIF1A MYNN TGFBR2 IRS2 SRC ALOX12 SCG5 SLC22A3 MMP9 XRCC3 MGMT GSTA1 CDH1 GSTM1 SLC10A2 IL6 KDR EIF3H CHEK1 PDGFRL PLAU CYP1B1 DUSP10 UGT1A1 TBX3 POLE CD14 CYP1A2 VEGFA PTPN12 PRKCG GH1 BMP4 SULT1A1 MLH1 CYP2D6 BMPR1A SIRT1 BRAF PMS1 EP300 POU2AF3 FGFR3 MLH3 GREM1 PPARD CYP2E1 RAF1 ALPL AKT1 NOD2 TLR4 MGST1 IRS1 LCT VDR CD36 IGFBP3 CYP2C9 TRPS1 NFKBIA ADRB3 ADRB2 PTPN11 GSTP1 ARL11 MAP2K1 MDK IGF1 CCND1 CXCL8 MSH2 BUB1 EPHX1 MUTYH MDM2 EPCAM FLCN MTRR PMS2 MSH6 MMP2 TLR2 AKT3 HFE MTR XRCC1 CTLA4 SMAD7 AXIN2 FRZB DIP2B RAD54B MYCL CTSB EGFR MTHFR PTGS2 BAX TP53 MYC SELE XPC CYP7A1 TYMS CTNNB1 NME1 GALNT12 TGFBR1 CASR NRAS LAMA5 SERPINE1 UGT1A7 NQO1 SOD2 UGT1A6 PTPRJ RHPN2 CHEK2 DLC1 PIK3CA KRAS GSTT2 NOS3 ERCC2 MMP1 ODC1 RETN AURKA APC
Column: 41419_2019_1638_MOESM10_ESM.docx-0-Target_Gene_Name
Caption: known targets. The detailed information of 150 non-redundant targets is given in Supplementary Table **S2**  Known colon cancer-related targets

Paper: PMC6538740
